Paper: PMC3796518
Gene lists read by software from the paper's tables and supplementary files (Rummagene). Names were converted to human gene symbols, whatever the organism studied; row order is not kept.

Column: pone.0076235.s005.docx-0-Gene_symbol
Caption: (Figure 2B), was investigated in the public microarray repository GEO database. As shown in **Table S4**  Gene expression changes identified in GEO Profiles database.(DOCX)  Click here for additional data file
Genes (15): CDV3, DERL3, FADS1, FCGR3B, FCRL5, IFITM2, IGL, IKBIP, MSN, NDUFB10, NME7, SEC14L1, SLC6A6, SRP19, TTC7B
